Paper: PMC8529037
Gene lists read by software from the paper's tables and supplementary files (Rummagene). Names were converted to human gene symbols, whatever the organism studied; row order is not kept.

Column: DataSheet2.xlsx-Non_significant_results-Unnamed_0
Caption: Click here for additional data file
Genes (16): CYP2D6 SLC22A1 ABCG2 UGT1A1 CYP3A4 CYP3A5 CYP2C9 CYP1A2 CYP2C8 CYP2B6 SLCO1B1 CYP4F2 ABCC2 ABCB1 CYP2A6 SLC28A3
